Paper: PMC11430755
Gene lists read by software from the paper's tables and supplementary files (Rummagene). Names were converted to human gene symbols, whatever the organism studied; row order is not kept.

Column: 12967_2024_5635_MOESM1_ESM.xlsx-Supplemental_Table_1-Supplemental_Table_1_Upregulated_differentially_expressed_genes_of_high_risk_versus_low_risk_group
Genes (817): ABCA3, ABCA5, ABCC9, ABLIM3, ACHE, ADAM12, ADAMTS15, ADAMTS16, ADAMTS19, ADCYAP1R1, ADGRF1, ADGRG6, ADH1C, ADM, ADRA2A, AEBP1, AGPAT4, AGR2, AGR3, AGTR1, AHCYL2, AHNAK, AJAP1, AK1, AK5, AKAP19, AKR1B10, AKR1B15, AKR1C8, ALDH1L1, ALDH3A1, ALDH3B1, ALDOB, ALPI, ALS2CL, AMH, ANGPTL2, ANKRD33, ANO1, ANO5, ANO7, ANTXR1, ANXA10, AOC1, APAF1, APCDD1L, APOBEC1, APOBR, AQP12A, AQP12B, AQP3, AQP7, AQP8, ARSI, ARTN, ARX, ASIC2, ASIC3, ASPN, ATOH7, ATP13A4, ATP1B1, ATP2A3, ATP6V1B1, ATP8A1, AVPR1A, B3GALT1, B3GALT5, B3GNT7, B4GALNT2, BARX2, BCAS1, BCAT1, BCL2L11, BEND5, BGN, BHLHE41, BIVM-ERCC5, BMP2, BMP3, BRINP1, BTNL3, BTNL8, C11orf24, C11orf86, C17orf67, C19orf33, C1orf115, C1orf21, C4BPB, C5AR1, C5orf46, C6orf15, C8G, CA1, CA12, CA2, CA7, CA9, CACNA1A, CACNA1C, CACNB2, CADM1, CALB1, CALB2, CAMK2A, CAMK2N2, CAPN5, CAPN8, CATSPERT, CAVIN3, CCDC13, CCDC154, CCDC169, CCDC183, CCDC80, CCL7, CD109, CD177, CD55, CDC42EP5, CDH2, CDH20, CDH24, CDHR1, CDHR5, CDK5R2, CDKN2B, CDSN, CEACAM7, CEACAM8, CERCAM, CES3, CFAP298-TCP10L, CFAP73, CGB7, CGB8, CHAD, CHMP2B, CHP1, CHRFAM7A, CHRNA3, CHRNA7, CHST1, CHST5, CHST6, CIDEC, CLCA1, CLCA4, CLDN8, CLEC18A, CLEC18B, CLTB, CMBL, CMPK2, CMTM3, CNIH3, CNTFR, CNTN3, COL10A1, COL11A1, COL16A1, COL17A1, COL1A1, COL1A2, COL22A1, COL24A1, COL5A1, COL6A6, COLEC11, COLEC12, COLGALT2, COMP, CORO2B, COXFA4L3, CPNE4, CRAT, CREB1, CREB3L1, CREG2, CRLF1, CRYBA2, CRYBG3, CST6, CTF1, CTSE, CTXN1, CXCL16, CYB5D2, CYBRD1, CYP1A1, CYP1B1, CYP3A4, CYP46A1, CYP4F11, CYP4F12, CYP4F8, DBNDD1, DDX60, DDX60L, DGKA, DHRS9, DHX58, DIRAS1, DLX5, DMBT1, DMBX1, DMRT2, DOK7, DPP10, DPY19L2, DPYSL3, EBF2, ECM1, EDN2, EDN3, EFNA3, EFNA5, EGLN3, EIF4E3, ELF5, EMX1, EN2, ENO2, ENTPD8, ENTREP1, ENTREP2, EPB41L3, EPB41L4A, EPHA4, EPS8L1, ERFL, ERMN, ERN2, ERVK3-1, EVX2, EXD3, FABP1, FABP3, FAM151A, FAM177B, FAM3D, FAM47E-STBD1, FAP, FBXO39, FBXW10B, FCAMR, FCGBP, FER1L6, FFAR4, FGF5, FGFR2, FIBCD1, FOXD1, FOXD4, FOXG1, FOXH1, FOXP2, FRMD6, FSIP1, FSIP2, FTH1, FUT3, FXYD3, FXYD6, GABBR1, GABRA2, GABRB2, GALNT12, GALNT15, GALNT8, GALNTL6, GAP43, GAS1, GAS2L1, GCNT4, GDPD2, GDPD3, GIPR, GJA9, GJB2, GLDN, GLI3, GLIS3, GNE, GOLGA8Q, GP1BB, GP2, GPA33, GPAT2, GPIHBP1, GPRASP2, GREM1, GRIA3, GSN, GUCA1A, GUCA2A, GUCA2B, H1-2, H2AC6, H2BC18, H2BC21, H2BC5, H4C5, HAP1, HBA1, HERC6, HES2, HES4, HGD, HHIP, HLA-DQB2, HLA-G, HORMAD1, HOXC4, HOXC6, HOXC8, HOXD10, HOXD11, HOXD13, HOXD3, HOXD4, HOXD8, HOXD9, HPGD, HRCT1, HSBP1L1, HSD3B1, HTR1D, HTR2B, HTRA1, IBSP, IFI44, IFI44L, IFI6, IFIH1, IFIT1, IFIT2, IFITM10, IGFALS, IGFN1, IGLON5, IL1R2, IL37, INHBA, IQCN, IQGAP2, IRF7, ISG15, ISM1, ISY1-RAB43, ITGA2, ITGB8, ITM2C, ITPKA, JAG2, JPH2, KCNG3, KCNJ16, KCNJ6, KCNK1, KCNK6, KCNQ5, KCNV1, KCP, KHDC1, KIAA0319, KIAA1549L, KISS1, KLHDC7A, KLK1, KLK15, KLK3, KLK4, KLK5, LAMA1, LAMC2, LANCL3, LDHD, LEFTY2, LGALS9B, LGALS9C, LGI4, LGSN, LHB, LHFPL4, LHX5, LIMCH1, LIN28B, LMNTD2, LOC441239, LOX, LRATD1, LRP4, LRRC19, LRRC26, LRRC32, LRRC4, LRRC4C, LRRN1, LTBP4, LTK, LUM, LY6G6C, LY6H, LYPD1, LYPD8, MAB21L1, MADCAM1, MAEL, MAGEA9, MAGEA9B, MAGED4, MAGED4B, MAGEL2, MALL, MAOA, MAPRE3, MARCO, MARK1, MBOAT2, MC1R, MC3R, MCHR1, MEGF6, MEOX2, MESP2, METRN, MFAP5, MIA, MICA, MID2, MKRN2OS, MLPH, MMP11, MMP13, MMP28, MMP7, MOGAT1, MOGAT2, MRAS, MRLN, MS4A8, MSMB, MT1E, MT1F, MT1G, MT1H, MT1M, MT1X, MT2A, MUC1, MUC12, MUC13, MUC17, MUC2, MUC20, MUC4, MUC6, MX1, MX2, MXI1, MXRA8, MYBPC1, MYO18B, MYRFL, NAPRT, NDNF, NECTIN4, NEIL1, NFIB, NHERF4, NKAIN4, NKTR, NKX6-3, NLGN2, NLRP9, NOG, NOS1, NOX4, NOXA1, NOXO1, NPDC1, NPIPB15, NPIPB7, NPR3, NPY, NPY1R, NPY4R, NPY4R2, NR3C2, NRN1, NRSN2, NTF4, NTN1, NTRK2, NUDT8, NUTM2G, NXF3, NXNL2, NXPE1, NXPE2, OAS2, OASL, OLFM4, OLR1, ONECUT3, OPCML, OPTN, OTOP2, P2RX6, P2RY1, P3H2, P4HA1, P4HA2, PADI2, PALM2AKAP2, PAX6, PCCA, PCDHA4, PCDHA5, PCDHB13, PCDHB16, PCDHB3, PCDHB8, PCDHGA10, PCDHGA4, PCDHGA5, PCDHGA8, PCDHGB3, PCDHGB5, PCDHGC5, PCK1, PCMTD1, PDE11A, PDE4C, PDE9A, PDGFRL, PDLIM7, PGAP4, PGBD5, PHYH, PHYHD1, PIANP, PIK3AP1, PIRT, PKIB, PLA2G10, PLA2R1, PLAAT2, PLAC8, PLCH2, PLCL2, PLLP, PLPP4, PNCK, PNPLA2, POC1B-GALNT4, POSTN, POU2AF2, POU2AF3, PPARGC1A, PPFIA4, PPIAL4H, PPIC, PPP1R13L, PPP1R36, PPP1R3E, PPP2R5B, PRELP, PRKCG, PRND, PRPH, PRRT4, PRSS33, PRSS35, PRSS36, PRUNE2, PSD, PTCHD1, PTPRH, PTPRN, PTPRU, PWWP3B, PYGO1, QSOX1, RAB31, RAB3IL1, RAB6B, RAD9A, RAP1GAP, RASAL1, RASSF7, RBM24, REC8, REG1A, REG1B, REG3A, REG4, REP15, RETN, RETNLB, RFPL4A, RFX8, RGS11, RGS16, RGS4, RHBDL2, RHOQ, RIGI, RIMS3, RIMS4, RIOK3, RIPPLY2, RNF133, RNF152, RNF186, RNF217, RNF223, RNF39, ROR1, RORC, RSAD2, RSPO4, S100A6, SACK1C, SACK1E, SAMD8, SAMD9, SCAMP5, SCEL, SCG2, SCGB2A1, SCIN, SCN11A, SCNN1B, SCNN1G, SDCBP2, SELENOP, SEMA3D, SEMA6A, SEMA6D, SERINC2, SERPINA3, SERPINB7, SFRP2, SFRP4, SGK1, SHC2, SHFL, SHISA9, SI, SIAE, SIDT1, SLAIN1, SLAMF9, SLC11A1, SLC16A9, SLC1A1, SLC25A23, SLC25A34, SLC26A3, SLC30A10, SLC30A8, SLC35F3, SLC37A2, SLC3A1, SLC44A4, SLC4A11, SLC4A4, SLC51A, SLC67A1, SLC6A19, SLC6A7, SLC9A2, SLC9A4, SLCO1A2, SLFN5, SLITRK4, SLITRK5, SLITRK6, SLN, SLPI, SMCO4, SMIM5, SOHLH1, SOX1, SOX10, SPACDR, SPDEF, SPECC1, SPHK1, SPINK2, SPINK5, SPOCD1, SPOCK1, SPON1, SPP1, SPRR1A, SPRR1B, SRPX, SSH3, ST3GAL4, ST6GALNAC1, ST6GALNAC6, STAC, STAG3, STAT2, STK32A, SUGCT, SULT1A2, SULT1C3, SUN3, SUOX, SYNGR3, SYNPO2, SYT13, SYTL2, SYTL4, TAC1, TANC2, TBC1D3L, TBX5, TCEA3, TCN1, TDRD1, TENT5A, TFAP2C, TFF2, TFF3, TGFA, TGFBR3L, THBS1, THBS2, TICAM2, TLL2, TM4SF19, TMCC3, TMED6, TMEFF1, TMEM132B, TMEM171, TMEM190, TMEM210, TMEM217, TMEM236, TMEM253, TMEM59L, TMEM61, TMEM82, TMIGD1, TNFRSF11A, TNFRSF6B, TNFSF13, TNFSF13B, TNFSF9, TNNT2, TP53AIP1, TP53INP2, TPBG, TPRG1, TRARG1, TREML1, TRIM36, TRIM7, TRIM72, TRMT9B, TRPM4, TRPM6, TRPM8, TSPAN1, TSPAN3, TSPOAP1, TTBK1, TTLL6, TUBB4A, TUBB6, TWIST1, TXNIP, UGT1A7, ULBP2, UNC5A, UPK3A, UPK3B, USP2, VAX2, VILL, VLDLR, VSIG10L, VSIG2, VSTM2L, VTCN1, VWDE, WFDC10B, WNT7A, WSCD1, WSCD2, XAF1, XAGE2, YIPF6, ZBTB43, ZBTB7C, ZDBF2, ZDHHC11, ZDHHC18, ZFHX4, ZFP28, ZFYVE28, ZG16, ZMAT4, ZMYND12, ZNF365, ZNF383, ZNF488, ZNF492, ZNF662, ZSCAN4

Column: 12967_2024_5635_MOESM1_ESM.xlsx-Supplemental_Table_1-Unnamed_1
Genes (820): ABCA3, ABCA5, ABCC9, ABLIM3, ACHE, ADAM12, ADAMTS15, ADAMTS16, ADAMTS19, ADCYAP1R1, ADGRF1, ADGRG6, ADH1C, ADM, ADRA2A, AEBP1, AGPAT4, AGR2, AGR3, AGTR1, AHCYL2, AHNAK, AJAP1, AK1, AK5, AKAP19, AKR1B10, AKR1B15, AKR1C8, ALDH1L1, ALDH3A1, ALDH3B1, ALDOB, ALPI, ALS2CL, AMH, ANGPTL2, ANKRD33, ANO1, ANO5, ANO7, ANTXR1, ANXA10, AOC1, APAF1, APCDD1L, APOBEC1, APOBR, AQP12A, AQP12B, AQP3, AQP7, AQP8, ARSI, ARTN, ARX, ASIC2, ASIC3, ASPN, ATOH7, ATP13A4, ATP1B1, ATP2A3, ATP6V1B1, ATP8A1, AVPR1A, B3GALT1, B3GALT5, B3GNT7, B4GALNT2, BARX2, BCAS1, BCAT1, BCL2L11, BEND5, BGN, BHLHE41, BIVM-ERCC5, BMP2, BMP3, BRINP1, BTNL3, BTNL8, BUB1B-PAK6, C11orf24, C11orf86, C17orf67, C19orf33, C1orf115, C1orf21, C4BPB, C5AR1, C5orf46, C6orf15, C8G, CA1, CA12, CA2, CA7, CA9, CACNA1A, CACNA1C, CACNB2, CADM1, CALB1, CALB2, CAMK2A, CAMK2N2, CAPN5, CAPN8, CATSPERT, CAVIN3, CCDC13, CCDC154, CCDC169, CCDC183, CCDC80, CCL7, CD109, CD177, CD55, CDC42EP5, CDH2, CDH20, CDH24, CDHR1, CDHR5, CDK5R2, CDKN2B, CDSN, CEACAM7, CEACAM8, CERCAM, CES3, CFAP298-TCP10L, CFAP73, CGB7, CGB8, CHAD, CHMP2B, CHP1, CHRFAM7A, CHRNA3, CHRNA7, CHST1, CHST5, CHST6, CIDEC, CLCA1, CLCA4, CLDN8, CLEC18A, CLEC18B, CLTB, CMBL, CMPK2, CMTM3, CNIH3, CNTFR, CNTN3, COL10A1, COL11A1, COL16A1, COL17A1, COL1A1, COL1A2, COL22A1, COL24A1, COL5A1, COL6A6, COLEC11, COLEC12, COLGALT2, COMP, CORO2B, COXFA4L3, CPNE4, CRAT, CREB1, CREB3L1, CREG2, CRLF1, CRYBA2, CRYBG3, CST6, CTAGE4, CTF1, CTSE, CTXN1, CXCL16, CYB5D2, CYBRD1, CYP1A1, CYP1B1, CYP3A4, CYP46A1, CYP4F11, CYP4F12, CYP4F8, DBNDD1, DDX60, DDX60L, DGKA, DHRS9, DHX58, DIRAS1, DLX5, DMBT1, DMBX1, DMRT2, DOK7, DPP10, DPY19L2, DPYSL3, EBF2, ECM1, EDN2, EDN3, EFNA3, EFNA5, EGLN3, EIF4E3, ELF5, EMX1, EN2, ENO2, ENTPD8, ENTREP1, ENTREP2, EPB41L3, EPB41L4A, EPHA4, EPS8L1, ERFL, ERMN, ERN2, ERVK3-1, EVX2, EXD3, FABP1, FABP3, FAM151A, FAM177B, FAM3D, FAM47E-STBD1, FAP, FBXO39, FBXW10B, FCAMR, FCGBP, FER1L6, FFAR4, FGF5, FGFR2, FIBCD1, FOXD1, FOXD4, FOXG1, FOXH1, FOXP2, FRMD6, FSIP1, FSIP2, FTH1, FUT3, FXYD3, FXYD6, GABBR1, GABRA2, GABRB2, GALNT12, GALNT15, GALNT8, GALNTL6, GAP43, GAS1, GAS2L1, GCNT4, GDPD2, GDPD3, GIPR, GJA9, GJB2, GLDN, GLI3, GLIS3, GNE, GOLGA8Q, GP1BB, GP2, GPA33, GPAT2, GPIHBP1, GPRASP2, GREM1, GRIA3, GSN, GUCA1A, GUCA2A, GUCA2B, H1-2, H2AC6, H2BC18, H2BC21, H2BC5, H4C5, HAP1, HBA1, HERC6, HES2, HES4, HGD, HHIP, HLA-DQB2, HLA-G, HORMAD1, HOXC4, HOXC6, HOXC8, HOXD10, HOXD11, HOXD13, HOXD3, HOXD4, HOXD8, HOXD9, HPGD, HRCT1, HSBP1L1, HSD3B1, HTR1D, HTR2B, HTRA1, IBSP, IFI44, IFI44L, IFI6, IFIH1, IFIT1, IFIT2, IFITM10, IGFALS, IGFN1, IGLON5, IL1R2, IL37, INHBA, IQCN, IQGAP2, IRF7, ISG15, ISM1, ISY1-RAB43, ITGA2, ITGB8, ITM2C, ITPKA, JAG2, JPH2, KCNG3, KCNJ16, KCNJ6, KCNK1, KCNK6, KCNQ5, KCNV1, KCP, KHDC1, KIAA0319, KIAA1549L, KISS1, KLHDC7A, KLK1, KLK15, KLK3, KLK4, KLK5, LAMA1, LAMC2, LANCL3, LDHD, LEFTY2, LGALS9B, LGALS9C, LGI4, LGSN, LHB, LHFPL4, LHX5, LIMCH1, LIN28B, LMNTD2, LOX, LRATD1, LRP4, LRRC19, LRRC26, LRRC32, LRRC4, LRRC4C, LRRN1, LTBP4, LTK, LUM, LY6G6C, LY6H, LYPD1, LYPD8, MAB21L1, MADCAM1, MAEL, MAGEA9, MAGEA9B, MAGED4, MAGED4B, MAGEL2, MALL, MAOA, MAPRE3, MARCO, MARK1, MBOAT2, MC1R, MC3R, MCHR1, MEGF6, MEOX2, MESP2, METRN, MFAP5, MIA, MICA, MID2, MKRN2OS, MLPH, MMP11, MMP13, MMP28, MMP7, MOGAT1, MOGAT2, MRAS, MRLN, MS4A8, MSMB, MT1E, MT1F, MT1G, MT1H, MT1M, MT1X, MT2A, MUC1, MUC12, MUC13, MUC17, MUC2, MUC20, MUC4, MUC6, MX1, MX2, MXI1, MXRA8, MYBPC1, MYO18B, MYRFL, NAPRT, NBL1, NDNF, NECTIN4, NEIL1, NFIB, NHERF4, NKAIN4, NKTR, NKX6-3, NLGN2, NLRP9, NOG, NOS1, NOX4, NOXA1, NOXO1, NPDC1, NPIPB15, NPIPB7, NPR3, NPY, NPY1R, NPY4R, NPY4R2, NR3C2, NRN1, NRSN2, NTF4, NTN1, NTRK2, NUDT8, NUTM2G, NXF3, NXNL2, NXPE1, NXPE2, OAS2, OASL, OLFM4, OLR1, ONECUT3, OPCML, OPTN, OTOP2, P2RX6, P2RY1, P3H2, P4HA1, P4HA2, PADI2, PALM2AKAP2, PAX6, PCCA, PCDHA4, PCDHA5, PCDHB13, PCDHB16, PCDHB3, PCDHB8, PCDHGA10, PCDHGA4, PCDHGA5, PCDHGA8, PCDHGB3, PCDHGB5, PCDHGC5, PCK1, PCMTD1, PDE11A, PDE4C, PDE9A, PDGFRL, PDLIM7, PGAP4, PGBD5, PHYH, PHYHD1, PIANP, PIK3AP1, PIRT, PKIB, PLA2G10, PLA2R1, PLAAT2, PLAC8, PLCH2, PLCL2, PLLP, PLPP4, PNCK, PNPLA2, POC1B-GALNT4, POSTN, POU2AF2, POU2AF3, PPARGC1A, PPFIA4, PPIAL4H, PPIC, PPP1R13L, PPP1R36, PPP1R3E, PPP2R5B, PRELP, PRKCG, PRND, PRPH, PRRT4, PRSS33, PRSS35, PRSS36, PRUNE2, PSD, PTCHD1, PTPRH, PTPRN, PTPRU, PWWP3B, PYGO1, QSOX1, RAB31, RAB3IL1, RAB6B, RAD9A, RAP1GAP, RASAL1, RASSF7, RBM24, REC8, REG1A, REG1B, REG3A, REG4, REP15, RETN, RETNLB, RFPL4A, RFX8, RGS11, RGS16, RGS4, RHBDL2, RHOQ, RIGI, RIMS3, RIMS4, RIOK3, RIPPLY2, RNF133, RNF152, RNF186, RNF217, RNF223, RNF39, ROR1, RORC, RSAD2, RSPO4, S100A6, SACK1C, SACK1E, SAMD8, SAMD9, SCAMP5, SCEL, SCG2, SCGB2A1, SCIN, SCN11A, SCNN1B, SCNN1G, SDCBP2, SELENOP, SEMA3D, SEMA6A, SEMA6D, SERINC2, SERPINA3, SERPINB7, SFRP2, SFRP4, SGK1, SHC2, SHFL, SHISA9, SI, SIAE, SIDT1, SLAIN1, SLAMF9, SLC11A1, SLC16A9, SLC1A1, SLC25A23, SLC25A34, SLC26A3, SLC30A10, SLC30A8, SLC35F3, SLC37A2, SLC3A1, SLC44A4, SLC4A11, SLC4A4, SLC51A, SLC67A1, SLC6A19, SLC6A7, SLC9A2, SLC9A4, SLCO1A2, SLFN5, SLITRK4, SLITRK5, SLITRK6, SLN, SLPI, SMCO4, SMIM5, SOHLH1, SOX1, SOX10, SPACDR, SPDEF, SPECC1, SPHK1, SPINK2, SPINK5, SPOCD1, SPOCK1, SPON1, SPP1, SPRR1A, SPRR1B, SRPX, SSH3, ST3GAL4, ST6GALNAC1, ST6GALNAC6, STAC, STAG3, STAT2, STK32A, SUGCT, SULT1A2, SULT1C3, SUN3, SUOX, SYNGR3, SYNPO2, SYT13, SYTL2, SYTL4, TAC1, TANC2, TBC1D3L, TBX5, TCEA3, TCN1, TDRD1, TENT5A, TFAP2C, TFF2, TFF3, TGFA, TGFBR3L, THBS1, THBS2, TICAM2, TLL2, TM4SF19, TMCC3, TMED6, TMEFF1, TMEM132B, TMEM171, TMEM190, TMEM210, TMEM217, TMEM236, TMEM253, TMEM59L, TMEM61, TMEM82, TMIGD1, TNFRSF11A, TNFRSF6B, TNFSF13, TNFSF13B, TNFSF9, TNNT2, TP53AIP1, TP53INP2, TPBG, TPRG1, TRARG1, TREML1, TRIM36, TRIM7, TRIM72, TRMT9B, TRPM4, TRPM6, TRPM8, TSPAN1, TSPAN3, TSPOAP1, TTBK1, TTLL6, TUBB4A, TUBB6, TWIST1, TXNIP, UGT1A3, UGT1A7, ULBP2, UNC5A, UPK3A, UPK3B, USP2, VAX2, VILL, VLDLR, VSIG10L, VSIG2, VSTM2L, VTCN1, VWDE, WFDC10B, WNT7A, WSCD1, WSCD2, XAF1, XAGE2, YIPF6, ZBTB43, ZBTB7C, ZDBF2, ZDHHC11, ZDHHC18, ZFHX4, ZFP28, ZFYVE28, ZG16, ZMAT4, ZMYND12, ZNF365, ZNF383, ZNF488, ZNF492, ZNF662, ZSCAN4

Column: 12967_2024_5635_MOESM1_ESM.xlsx-Supplemental_Table_2-Supplemental_Table_2_Downregulated_differentially_expressed_genes_of_high_risk_versus_low_risk_group
Genes (414): ABCC2, ABCC4, ABT1, ACSS3, ADAMTS8, ADGRG2, ADGRG5, ADNP, AGO2, AHCY, AKAP4, ALB, ALDH1A1, AMER1, AMER3, ANKEF1, APCDD1, APMAP, APOBEC3C, AREG, ARHGEF19, ARID3A, ARMCX3, ARPIN-AP3S2, ARSH, ASB4, ASGR1, ATAD2, ATP9A, AXIN2, BAMBI, BCL7A, BEST3, BIRC5, BRMS1L, C11orf87, C17orf78, C1orf105, C2, C20orf204, C22orf31, C8orf33, CACNA1B, CACNA1E, CALML5, CAPN6, CBX1, CCL20, CCL24, CCL25, CCNA2, CCNE1, CCNF, CCNJ, CCR5, CCR6, CCT2, CCT6A, CDCA4, CDH9, CEP15, CERKL, CERS4, CHN2, CHST13, CKMT2, CLDN4, COA7, COL2A1, COL9A3, COX18, CPN1, CPSF4L, CST4, CTLA4, CXCL2, CXCL6, CXCL9, CYB5D1, CYP17A1, CYP39A1, DACH1, DCAF13, DDX11, DDX20, DEFA5, DEFA6, DEPDC1B, DGKG, DHX35, DKC1, DLGAP5, DLX3, DMD, DNAJA3, DNASE1L3, DRD2, DSCC1, DTD1, DUSP9, DYRK1A, E2F5, ECHDC3, ECT2, EDA, EIF2S2, EIF4B, ELAVL2, ENOX2, EREG, ERP27, ESF1, ETNK2, ETV4, EYA1, F2, F2RL2, F7, FAM222A, FASTKD2, FGA, FGF19, FGF20, FGF3, FGFR3, FGFR4, FHDC1, FITM2, FLVCR1, FMC1-LUC7L2, FOXA2, FZD9, GALC, GATA5, GBP5, GCM1, GDF10, GEMIN5, GID8, GJB7, GLYATL1, GLYATL3, GNGT1, GPAM, GPR143, GPR171, GRAMD2A, GRK1, GRM8, GZMB, H2AZ1, HACD2, HAS2, HEPHL1, HIBADH, HIRA, HLA-DOA, HLA-DQA1, HLA-DRB1, HLA-DRB5, HMGA1, HMGA2, HMGB2, HMGB3, HOXC12, HOXC13, HS3ST4, ID1, IDO1, IGF2, IGSF1, IL12RB1, IL17A, IL17F, IL26, INPP5D, IRAK1, ITGA9, IZUMO1, JMJD4, KAT14, KCNH6, KCNQ2, KCNT1, KIF12, KIF25, KIF4A, KLK12, KRT31, KRT39, KRT40, L1CAM, L3MBTL4, LAPTM4B, LCT, LDLRAD3, LGALS7, LGALS7B, LIN7A, LIPC, LMX1A, LRATD2, LRCOL1, LRFN2, LRRC8D, LRRTM4, LZTS3, MAD2L1, MAGEA2, MAGEA3, MAGEA6, MAZ, MCM2, MCM3, MCTS2, MEST, MEX3A, MORN3, MPV17L, MRPL13, MRPS28, MSI1, MSX2, MTBP, MTHFD2, MTMR1, MTMR12, MTMR7, MTTP, MYEOV, MYL3, NAALADL2, NCKAP5, NES, NFE2, NFE2L3, NKD1, NKD2, NKRF, NLE1, NLRP6, NODAL, NONO, NOTUM, NOX1, NPC1L1, NPFFR1, NPNT, NUDCD1, NUDT16L1, NXPE3, OC90, OCA2, ODC1, OPRD1, OSBP2, OTOG, OXGR1, P2RX3, P2RY10, P2RY13, PAH, PAICS, PCDHGA7, PCDHGB6, PCSK1, PDCD1, PDE8B, PHLDA1, PHYHIPL, PIGU, PIWIL1, PLA2G2D, PLAGL2, PLCB4, PLK1, PLK4, PNLIPRP2, POFUT1, POLA1, POP1, POU5F1B, PPIL1, PRF1, PRH1, PRKDC, PRMT6, PRPF6, PRPS1, PRR9, PRSS56, PSMA7, PSME3, PTCH1, PTDSS1, PTGES3, PTP4A3, PTPRO, QTRT2, RAB39A, RACGAP1, RBP2, RCN1, REPIN1, RGR, RHNO1, RNF157, RNF182, RNF43, RPL36A-HNRNPH2, RPL39L, RPL7, RPRD1B, RPRM, RRS1, RSPH10B, RUVBL1, S100A3, SACK1D, SAMD15, SCARB1, SCGN, SCML1, SEC14L4, SEMA3A, SEPTIN9, SERPINA10, SERPINA7, SHC3, SIGLEC12, SINHCAF, SIX1, SLC22A11, SLC25A32, SLC38A11, SLC7A5, SLIT1, SNCAIP, SOAT2, SOX6, SP6, SPATA17, SPDYC, SPMIP5, SPX, SRGAP1, SRPK1, ST18, ST6GAL1, STEEP1, STRA6, STUM, SYNPR, SYT7, TAB2, TAF9B, TAS2R10, TBX4, TFAP4, TFB2M, TGIF2-RAB5IF, TGM3, THPO, TIMM8A, TM9SF4, TMEM109, TMEM266, TMEM97, TMPRSS13, TMPRSS5, TNIP3, TOP2A, TPX2, TRIM59, TRIM71, TRMT6, TSPAN6, TTC24, TTYH1, TUBB2B, TWNK, UBALD1, UBD, UBFD1, UGT2B4, UMODL1, UNC93A, UNG, USP1, USP14, UTP14A, UTP20, UTP23, VIPR2, VSTM2B, WDR12, WDR3, WDR77, WFS1, WIF1, XKRX, XRN2, ZBTB12, ZBTB24, ZBTB33, ZBTB9, ZFTA, ZNF251, ZNF280A, ZNF324, ZNF518B, ZNF71, ZNF724, ZNF726

Column: 12967_2024_5635_MOESM1_ESM.xlsx-Supplemental_Table_2-Unnamed_1
Genes (416): ABCC2, ABCC4, ABT1, ACSS3, ADAMTS8, ADGRG2, ADGRG5, ADNP, AGO2, AHCY, AKAP4, ALB, ALDH1A1, AMER1, AMER3, ANKEF1, APCDD1, APMAP, APOBEC3C, AREG, ARHGEF19, ARID3A, ARMCX3, ARPIN-AP3S2, ARSH, ASB4, ASGR1, ATAD2, ATP9A, AXIN2, BAMBI, BCL7A, BEST3, BIRC5, BRMS1L, C11orf87, C17orf78, C1orf105, C2, C20orf204, C22orf31, C8orf33, CACNA1B, CACNA1E, CALML5, CAPN6, CBX1, CCL20, CCL24, CCL25, CCNA2, CCNE1, CCNF, CCNJ, CCR5, CCR6, CCT2, CCT6A, CDCA4, CDH9, CEP15, CERKL, CERS4, CHN2, CHST13, CKMT2, CLDN4, COA7, COL2A1, COL9A3, COX18, CPN1, CPSF4L, CST4, CTLA4, CXCL2, CXCL6, CXCL9, CYB5D1, CYP17A1, CYP39A1, DACH1, DCAF13, DDX11, DDX20, DEFA5, DEFA6, DEPDC1B, DGKG, DHX35, DKC1, DLGAP5, DLX3, DMD, DNAJA3, DNASE1L3, DRD2, DSCC1, DTD1, DUSP9, DYRK1A, E2F5, ECHDC3, ECT2, EDA, EIF2S2, EIF4B, ELAVL2, ENOX2, EREG, ERP27, ESF1, ETNK2, ETV4, EYA1, F2, F2RL2, F7, FAM222A, FASTKD2, FGA, FGF19, FGF20, FGF3, FGFR3, FGFR4, FHDC1, FITM2, FLVCR1, FMC1-LUC7L2, FOXA2, FZD9, GALC, GATA5, GBP5, GCM1, GDF10, GEMIN5, GID8, GJB7, GLYATL1, GLYATL3, GNGT1, GPAM, GPHRB, GPR143, GPR171, GRAMD2A, GRK1, GRM8, GZMB, H2AZ1, HACD2, HAS2, HEPHL1, HIBADH, HIRA, HLA-DOA, HLA-DQA1, HLA-DRB1, HLA-DRB5, HMGA1, HMGA2, HMGB2, HMGB3, HOXC12, HOXC13, HS3ST4, ID1, IDO1, IGF2, IGSF1, IL12RB1, IL17A, IL17F, IL26, INPP5D, IRAK1, ITGA9, IZUMO1, JMJD4, KAT14, KCNH6, KCNQ2, KCNT1, KIF12, KIF25, KIF4A, KLHL23, KLK12, KRT31, KRT39, KRT40, L1CAM, L3MBTL4, LAPTM4B, LCT, LDLRAD3, LGALS7, LGALS7B, LIN7A, LIPC, LMX1A, LRATD2, LRCOL1, LRFN2, LRRC8D, LRRTM4, LZTS3, MAD2L1, MAGEA2, MAGEA3, MAGEA6, MAZ, MCM2, MCM3, MCTS2, MEST, MEX3A, MORN3, MPV17L, MRPL13, MRPS28, MSI1, MSX2, MTBP, MTHFD2, MTMR1, MTMR12, MTMR7, MTTP, MYEOV, MYL3, NAALADL2, NCKAP5, NES, NFE2, NFE2L3, NKD1, NKD2, NKRF, NLE1, NLRP6, NODAL, NONO, NOTUM, NOX1, NPC1L1, NPFFR1, NPNT, NUDCD1, NUDT16L1, NXPE3, OC90, OCA2, ODC1, OPRD1, OSBP2, OTOG, OXGR1, P2RX3, P2RY10, P2RY13, PAH, PAICS, PCDHGA7, PCDHGB6, PCSK1, PDCD1, PDE8B, PHLDA1, PHYHIPL, PIGU, PIWIL1, PLA2G2D, PLAGL2, PLCB4, PLK1, PLK4, PNLIPRP2, POFUT1, POLA1, POP1, POU5F1B, PPIL1, PRF1, PRH1, PRKDC, PRMT6, PRPF6, PRPS1, PRR9, PRSS56, PSMA7, PSME3, PTCH1, PTDSS1, PTGES3, PTP4A3, PTPRO, QTRT2, RAB39A, RACGAP1, RBP2, RCN1, REPIN1, RGR, RHNO1, RNF157, RNF182, RNF43, RPL36A-HNRNPH2, RPL39L, RPL7, RPRD1B, RPRM, RRS1, RSPH10B, RUVBL1, S100A3, SACK1D, SAMD15, SCARB1, SCGN, SCML1, SEC14L4, SEMA3A, SEPTIN9, SERPINA10, SERPINA7, SHC3, SIGLEC12, SINHCAF, SIX1, SLC22A11, SLC25A32, SLC38A11, SLC7A5, SLIT1, SNCAIP, SOAT2, SOX6, SP6, SPATA17, SPDYC, SPMIP5, SPX, SRGAP1, SRPK1, ST18, ST6GAL1, STEEP1, STRA6, STUM, SYNPR, SYT7, TAB2, TAF9B, TAS2R10, TBX4, TFAP4, TFB2M, TGIF2-RAB5IF, TGM3, THPO, TIMM8A, TM9SF4, TMEM109, TMEM266, TMEM97, TMPRSS13, TMPRSS5, TNIP3, TOP2A, TPX2, TRIM59, TRIM71, TRMT6, TSPAN6, TTC24, TTYH1, TUBB2B, TWNK, UBALD1, UBD, UBFD1, UGT2B4, UMODL1, UNC93A, UNG, USP1, USP14, UTP14A, UTP20, UTP23, VIPR2, VSTM2B, WDR12, WDR3, WDR77, WFS1, WIF1, XKRX, XRN2, ZBTB12, ZBTB24, ZBTB33, ZBTB9, ZFTA, ZNF251, ZNF280A, ZNF324, ZNF518B, ZNF71, ZNF724, ZNF726
